Gene lists read by software from the paper's tables and supplementary files (Rummagene). Names were converted to human gene symbols, whatever the organism studied; row order is not kept.

Genes (11): ADRB3 ADRA2A GRK2 GRK3 ADRB1 ADRA2B ADRA1A ADRA1D ADRB2 ADRA2C ADRA1B
Column: v1.xml-Table_4-Adrenergic

Genes (12): NR3C1 POU2F2 HSP90AB1 HSP90AA1 SMAD4 HSPA4 HSPA1B POU2F1 PTGES3 FKBP4 HSPA1A SMAD3
Column: v1.xml-Table_4-Glucocorticoid

Genes (17): HTR3E HTR7 HTR2A HTR3D HTR3A HTR2B HTR4 HTR5A HTR3B HTR1D HTR2C HTR6 HTR1E HTR3C HTR1B HTR1F HTR1A
Column: v1.xml-Table_4-Serotoninergic

Genes (5): CHRM1 CHRM3 CHRM5 CHRM4 CHRM2
Column: v1.xml-Table_4-Muscarinic

Paper: PMC4738177
